Paper: PMC9751817
Source: Rummagene, which extracts columns of genes from supplementary tables. Genes are given as human symbols even where the study used another organism, and not in the table's order.

Column: DataSheet1.XLSX-TableS9-Table-S9_The_DEGs_between_low-_and_high-risk_subtypes_in_STAD
Caption: Click here for additional data file
Genes (170): ACP4, ADAM23, ADH1C, AIM2, AKR1C1, ALPK3, ANKLE1, APCDD1L, APOBEC3G, APOL3, ARL4D, ARNT2, ATP8B3, BCHE, BLM, BST2, C13orf46, CABYR, CASP1, CCDC181, CCDC188, CCL19, CCL5, CD109, CD2, CD247, CD27, CD38, CD3D, CD3E, CD3G, CD48, CD52, CD6, CD74, CD79A, CD8A, CD96, CFAP251, CIITA, CLDN18, COL4A5, CPA6, CTSW, CXCL10, CXCL11, CXCL13, CXCL9, CXCR3, CXCR6, CXXC4, CYP4X1, ENPEP, EOMES, ETNK2, EYA2, F13A1, FADS1, FAM110B, FGD1, FGFR1, FOXC2, GABRP, GBP1, GBP4, GBP5, GNLY, GPT, GSTT2B, GZMA, GZMB, GZMH, GZMK, H2AC18, H2AC19, H4C14, HLA-DMA, HLA-DMB, HLA-DOA, HLA-DOB, HLA-DPA1, HLA-DPB1, HLA-DQA1, HLA-DQB1, HLA-DRA, HLA-DRB1, HLA-DRB5, HS3ST5, HSD17B2, IFI44L, IFNG, IGSF21, IL2RB, ILDR2, IQSEC3, ITGAL, ITK, KCNH3, KIF5A, LAG3, LRRC4B, LYPD1, MAP4K1, MATN3, MIA, MYEF2, MYLK4, NAT2, NKG7, NLGN4X, OASL, OBSL1, ODAM, PCDHB2, PCDHB6, PCDHGB1, PCLO, PDGFRL, PDILT, PFN2, PGLYRP1, PLEKHF1, PLXNB3, POP4, PRF1, PSMB9, PTPN20, RAB3B, RASD1, RGS4, RYR1, SAMD9L, SDK1, SERPINE1, SERPINI1, SGCE, SH2D1A, SHC4, SHOX2, SLAMF6, SLC4A8, SLC8A2, SNCA, SNPH, SPRED3, SULT1C2, SULT1E1, SUSD4, SV2A, TBC1D10C, TBX18, TCEAL5, TENM3, TMEM121, TNFRSF11B, TNFSF13B, TRIM22, TRPV4, TSPAN5, TUSC3, UBD, UBE2L6, UGT1A10, UGT1A6, URI1, VAX2, WASF3, ZNF229, ZNF365, ZNF683
